Gene lists read by software from the paper's tables and supplementary files (Rummagene). Names were converted to human gene symbols, whatever the organism studied; row order is not kept.

Genes (13): CCDC30, CDADC1, ELF3, EPX, FBXW5, JUN, MAFG, MAFK, PEX2, SKI, ST3GAL3, ZNF454, ZNF544
Column: emss-68371.nxml--Gene; NIHMS68371-supplement-Supplementary_Information.docx-3-Gene
Caption: 13 probes were differentially methylated between ADHD trajectories after FDR correction (q < 0.05; **Table 1**)  FDR-corrected probes that associate with ADHD trajectory. Estimates given for birth and age 7, ranked by birth p-values. Chr, chromosome; StdB, standardized regression beta (negative values indicate hypomethylation in the high trajectory group); p, uncorrected p-value; q, FDR-corrected value; s.d., standard deviationSKIMAFKEPXJUNCCDC30PEX2ZNF544ST3GAL3CDADC1MAFGFBXW5ELF3ZNF454

Paper: PMC5014094
